Paper: PMC6535786
Source: Rummagene, which extracts columns of genes from supplementary tables. Genes are given as human symbols even where the study used another organism, and not in the table's order.

Column: ijbsv15p1104s1.xls-up-id
Caption: Supplementary figures and tables  Click here for additional data file
Genes (116): ABCD2, ACACB, ACAT2, ACE2, ADH1B, ADIPOQ, AKR1C2, AOC3, AQP3, AQP7, AREG, ARHGAP6, ARHGEF26, BAIAP3, C1QL1, CACNA1G, CALCRL, CD36, CDHR1, CEBPA, CES1, CHL1, CHRNA5, CITED1, CKMT1B, CMTM8, CNR1, CNTFR, CSF3, CYTL1, DHCR7, DHRS9, DLX6, DPY19L2, DUSP4, EBP, EFNB2, ELANE, FABP4, FADS1, FAM184B, FKBP5, FMO2, GABRA2, GHR, GPD1, GPD1L, GPX3, H1-1, HSD11B1, HSD17B7, ID1, IL1R2, IL33R, INHBB, ITIH1, ITIH5, KCNC3, KCNK3, LGALS12, LPCAT3, LPL, LRFN1, LRRC4, MAOA, MAOB, MATK, MLXIPL, MT3, MTUS1, MVK, NEBL, NOS2, NPC1L1, NR1H3, OASL, PALMD, PAX7, PGD, PIM2, PKD2L2, PLIN4, PLXNA4, PPARG, PRL, PTH1R, QPRT, RAMP1, RETREG1, SCARB1, SCD, SEC14L4, SERINC2, SHMT1, SLC16A13, SLC19A3, SLC25A18, SLC27A3, SLC40A1, SLC44A1, SLC47A1, SLC6A6, SLC7A8, SLC9B1, SMOC2, SPTB, SST, TGFBR3, TM7SF2, TMEM135, TMEM176A, TMEM74, TMEM97, TNMD, TRARG1, TYROBP

Column: ijbsv15p1104s1.xls-up-GeneSymbol
Caption: Supplementary figures and tables  Click here for additional data file
Genes (119): ABCD2, ACACB, ACAT2, ACE2, ADH1B, ADIPOQ, AKR1C2, AOC3, AQP3, AQP7, AREG, ARHGAP6, ARHGEF26, BAIAP3, C1QL1, CACNA1G, CALCRL, CD36, CDHR1, CEBPA, CES1, CHL1, CHRNA5, CITED1, CKMT1B, CMTM8, CNR1, CNTFR, CSF3, CYTL1, DHCR7, DHRS9, DLX6, DPY19L2, DUSP4, EBP, EFNB2, ELANE, FABP4, FADS1, FAM184B, FCGBP, FKBP5, FMO2, GABRA2, GHR, GPD1, GPD1L, GPX3, H1-1, HSD11B1, HSD17B7, ID1, IL1R2, IL33R, INHBB, ITIH1, ITIH5, KCNC3, KCNK3, LGALS12, LPCAT3, LPL, LRFN1, LRRC4, MAOA, MAOB, MATK, MLXIPL, MT3, MTUS1, MVK, NEBL, NEFL, NOS2, NPC1L1, NR1H3, OASL, PALMD, PAX7, PDE10A, PGD, PIM2, PKD2L2, PLIN4, PLXNA4, PPARG, PRL, PTH1R, QPRT, RAMP1, RETREG1, SCARB1, SCD, SEC14L4, SERINC2, SHMT1, SLC16A13, SLC19A3, SLC25A18, SLC27A3, SLC40A1, SLC44A1, SLC47A1, SLC6A6, SLC7A8, SLC9B1, SMOC2, SPTB, SST, TGFBR3, TM7SF2, TMEM135, TMEM176A, TMEM74, TMEM97, TNMD, TRARG1, TYROBP

Column: ijbsv15p1104s1.xls-down-id
Caption: Supplementary figures and tables  Click here for additional data file
Genes (188): ABI3BP, ADAM19, ADAMTSL1, ADGRD1, ADGRG6, ADM2, AFF3, ALOX5AP, ALPL, ANKRD1, ARHGEF5, ARSI, B3GALT2, BACH2, BAIAP2L1, BEND7, BMPR1B, C5orf46, CACNA1H, CCIN, CCL7, CCN2, CCN3, CCN5, CD274, CDH10, CDKN1C, CEMIP, CFI, CH25H, CHRD, CLEC14A, CLEC3B, CLIP1, CMKLR2, CNKSR2, CNN1, COL12A1, COL14A1, COL1A1, CPED1, CTSS, DACT1, DBNDD2, DCT, DOCK10, ENPP2, EPHA2, EPSTI1, ETNK2, EVA1A, EXTL1, F2RL1, F2RL2, FAM180A, FAM216B, FAP, FCRLA, FGF1, FGF2, FMN1, FMNL1, FRMD6, FRMPD4, GALNT5, GALNT6, GBP2, GFRA1, GPR158, GREM2, HECW2, HOXB9, HSPB7, HSPBAP1, HTR2B, IER3, IFI27, IGFBP3, IGSF10, IL1A, IL32, IL6, INHBE, IRAG1, ISLR, ITGA11, JHY, JUP, KANK4, KCND3, KCNS1, KCTD16, KIRREL3, KLF2, KLHDC7B, KLK13, KRT18, KRT19, KRT34, KRT7, KRT8, KRTAP1-5, KRTAP2-3, LDB2, LGALS2, LIMS2, LRRC15, LRRC17, LRRC2, MARCHF4, MCHR1, MEGF6, MEOX1, MFAP2, MMRN2, MXRA5, MYCT1, MYEOV, MYOCD, NEDD9, NEK10, NGF, NHSL2, NPY4R, NRG1, NRXN3, NUAK1, OLFML1, OLR1, OPCML, P2RY6, PCDH1, PDE1A, PDE1C, PEAR1, PI16, PIP4K2C, PLA2G4C, PLA2G5, PLAT, PLEK2, PODN, POSTN, PPP1R13L, PRR15, PSG1, PSG5, PTPRB, PYCR1, RASGRP1, RASSF9, RCAN1, RELN, RGMB, RGS4, RGS7, RHOJ, RIMS2, RTN4R, RTP4, SAMD3, SCG2, SCN9A, SEMA3D, SERPINB7, SERTAD4, SLC14A1, SLC4A4, SNCG, SORBS2, SPP1, SSTR1, STRA6, SULF1, SUSD3, TAGLN, TECTB, TENT5B, THBS1, TIMP3, TMEM51, TMEM92, TNC, TSPOAP1, TXLNB, WNT2, XAF1, ZNF467

Column: ijbsv15p1104s1.xls-down-GeneSymbol
Caption: Supplementary figures and tables  Click here for additional data file
Genes (190): ABI3BP, ADAM19, ADAMTSL1, ADGRD1, ADGRG6, ADM2, AFF3, ALOX5AP, ALPL, ANKRD1, ARHGEF5, ARSI, B3GALT2, BACH2, BAIAP2L1, BEND7, BMPR1B, C5orf46, CACNA1H, CCIN, CCL5, CCL7, CCN2, CCN5, CD274, CDH10, CDKN1C, CEMIP, CFI, CH25H, CHN2, CHRD, CLEC14A, CLEC3B, CLIP1, CMKLR2, CNKSR2, CNN1, COL12A1, COL14A1, COL1A1, CPED1, CTSS, DACT1, DBNDD2, DCT, DOCK10, ENPP2, EPHA2, EPSTI1, ETNK2, EVA1A, EXTL1, F2RL1, F2RL2, FAM180A, FAM216B, FAP, FCRLA, FGF1, FGF2, FMN1, FMNL1, FRMD6, FRMPD4, GALNT5, GALNT6, GBP2, GFRA1, GPR158, GREM2, HECW2, HOXB9, HSPB7, HSPBAP1, HTR2B, IER3, IFI27, IGFBP3, IGSF10, IL1A, IL32, IL6, INHBE, IRAG1, ISLR, ITGA11, JHY, JUP, KANK4, KCND3, KCNS1, KCTD16, KIRREL3, KLF2, KLHDC7B, KLK13, KRT18, KRT19, KRT34, KRT7, KRT8, KRTAP1-5, KRTAP2-3, LDB2, LGALS2, LIMS2, LRRC15, LRRC17, LRRC2, MCHR1, MEGF6, MEOX1, MFAP2, MICAL2, MMP12, MMRN2, MXRA5, MYCT1, MYEOV, MYOCD, NEDD9, NEK10, NGF, NHSL2, NPY4R, NRG1, NRXN3, NUAK1, OLFML1, OLR1, OPCML, P2RY6, PCDH1, PDE1A, PDE1C, PEAR1, PI16, PIP4K2C, PLA2G4C, PLA2G5, PLAT, PLEK2, PODN, POSTN, PPP1R13L, PRR15, PSG1, PSG5, PTPRB, PYCR1, RASGRP1, RASSF9, RCAN1, RELN, RGMB, RGS4, RGS7, RHOJ, RIMS2, RTN4R, RTP4, SAMD3, SCG2, SCN9A, SEMA3D, SERPINB7, SERTAD4, SLC14A1, SLC4A4, SNCG, SORBS2, SPP1, SSTR1, STRA6, SULF1, SUSD3, TAGLN, TECTB, TENT5B, THBS1, TIMP3, TMEM51, TMEM92, TNC, TSPOAP1, TXLNB, WNT2, XAF1, ZNF467
